Gene lists read by software from the paper's tables and supplementary files (Rummagene). Names were converted to human gene symbols, whatever the organism studied; row order is not kept.

Genes (5): MLH1 RPA1 RAD51 DMC1 SPATA22
Column: elife-56996-supp1.docx-8-Unnamed_0
Caption: genomic DNA from two POI patients, III-2 and III-3, and their fertile sister III-10 (**Supplementary file 1a**)  Supplementary data and tables including quantification data.Supplementary file 1a. shows the whole exome sequencing and mapping metrics for the three genomic samples. Supplementary file 1b. shows the numbers of variants from the WES analysis and passing the various filters. Supplementary file 1c. shows the predictions of pathogenicity and conservations by 18 computational predictors. Supplementary files 1d and 1e. show the quantification of the colocalization between HSF2BP, BRME1, RPA1 and DMC1. Supplementary file 1f. shows the comparative alterations between all the mutants. Associated to Figures 4, 5, 6 and 9. Supplementary files 1g and 1h. show the putative BRME1 interactors identified by mass spectrometry. Supplementary files 1i and 1j. show respectively the crRNAs and the ssODN employed in the generation of the different mouse models. Supplementary file 1k. shows the primers and expected product sizes for genotyping mouse models. Supplementary file 1l. shows a summary of all the main and supplementary figures and their relationship

Paper: PMC7498267
